Paper: PMC10239603
Gene lists read by software from the paper's tables and supplementary files (Rummagene). Names were converted to human gene symbols, whatever the organism studied; row order is not kept.

Column: 12885_2023_11016_MOESM1_ESM.pdf-0-CYP2J2
Caption: the gene set input according to two proposed panels for bladder cancer subtyping (Table S**1**)  Additional file 1:Supplementary material. Table S1. ESSEN1 gene set. Table S2. ESSEN2 gene set. Figure S1. Comparison of correlation p-value between for samples older and younger than five years for MACE and HTG. Figure S2. Pearson’s correlation between samples and each consensus class stratified for the different methods and for the called consensus class. Figure S3. Relative distribution of subtype calls with each method and gene panels. Figure S4. A: Comparison of p-values associated to the Pearson’s correlation of the samples with the nearest centroid for each method (HTG and MACE) for the ESSEN1 and ESSEN2 gene panels. Figure S5. Pearson’s correlation between samples and each consensus class stratified for the different gene sets
Genes (16): CD44, CDH3, COL17A1, ERBB2, ERBB3, FGFR3, FOXA1, GATA3, KRT1, KRT14, KRT16, KRT20, KRT5, PPARG, UPK1A, UPK2

Column: 12885_2023_11016_MOESM1_ESM.pdf-0-KRT6A
Genes (16): CHGB, DSC2, DSC3, DSG2, DSG3, ENO2, GNG4, GSDMC, KRT6B, NCAM1, PEG10, PI3, SCG2, SOX2, TGM1, TP63

Column: 12885_2023_11016_MOESM1_ESM.pdf-0-TUBB2B
Genes (16): C7, CD274, CDH2, COMP, CXCL11, IDO1, L1CAM, PDCD1LG2, PLEKHG4B, SFRP4, SGCD, SNAI1, TWIST1, VIM, ZEB1, ZEB2

Column: 12885_2023_11016_MOESM1_ESM.pdf-0-SAA1
Genes (16): ACTC1, ACTG2, CDKN2A, CHGA, CNN1, CRTAC1, CTSE, DES, FLNC, MFAP4, MSN, MYH11, NR3C1, PADI3, PCP4, PGM5

Column: 12885_2023_11016_MOESM1_ESM.pdf-1-CYP2J2
Genes (11): CD44, CDH3, ERBB2, FGFR3, FOXA1, GATA3, KRT14, KRT20, PPARG, UPK1A, UPK2

Column: 12885_2023_11016_MOESM1_ESM.pdf-1-KRT5
Genes (11): APLP1, CHGB, DSC2, DSG3, ENO2, GNG4, KRT6A, MSI1, PEG10, PI3, PLEKHG4B

Column: 12885_2023_11016_MOESM1_ESM.pdf-1-RND2
Genes (11): CDH2, COMP, CRTAC1, CTSE, MSN, NR3C1, SV2A, TUBB2B, TWIST1, VIM, ZEB1

Column: 12885_2023_11016_MOESM1_ESM.pdf-1-SFRP4
Genes (11): ACTC1, ACTG2, CD274, CDKN2A, CNN1, CXCL11, IDO1, MYH11, PGM5, SAA1, SGCD
